Paper: PMC11872622
Gene lists read by software from the paper's tables and supplementary files (Rummagene). Names were converted to human gene symbols, whatever the organism studied; row order is not kept.

Column: mmc1.pdf-2-Unnamed_0
Genes (11): F5, MAMLD1, F11, F2, F7, F3, F12, ATP5PF, F8, F10, F9

Column: mmc1.pdf-5-Unnamed_0
Genes (10): F8, F7, F10, F12, F3, F9, F2, F11, F5, ATP5PF
